Paper: PMC12629001
Source: Rummagene, which extracts columns of genes from supplementary tables. Genes are given as human symbols even where the study used another organism, and not in the table's order.

Column: 13148_2025_Article_2009.nxml-Table_2-Associated_Genes
Genes (17): ACSM3 AIFM3 CA1 DNAH5 EEA1 EPHB6 GLI3 H3C11 HEATR3 KCTD15 NME1 SLC22A5 SMPDL3A SMPX SPATA16 TJP2 TOPORS
